Gene lists read by software from the paper's tables and supplementary files (Rummagene). Names were converted to human gene symbols, whatever the organism studied; row order is not kept.

Genes (404): AADAT, ABCB6, ACAA1, ACAA2, ACADL, ACADM, ACADS, ACADVL, ACAT2, ACO1, ACO2, ACOT2, ACOT8, ACOX1, ACSL1, ACSL4, ACSL5, ACSM3, ACSS1, ACSS2, ADH1A, ADH1B, ADH1C, ADH4, ADH5, ADH6, ADH7, ADIPOR2, ADORA2B, ADSL, AGL, AGRN, AK3, AK4, AKR1A1, ALAD, ALDH1A1, ALDH1A3, ALDH1B1, ALDH2, ALDH3A1, ALDH3A2, ALDH3B1, ALDH7A1, ALDH9A1, ALDOA, ALDOB, ALDOC, ALG1, ANG, ANGPTL4, ANKZF1, AOC3, APEX1, AQP7, ARPP19, AUH, AURKA, B3GALT6, B3GAT1, B3GAT3, B3GNT3, B4GALT1, B4GALT2, B4GALT4, B4GALT7, BCKDHB, BID, BIK, BLVRA, BMPR1B, BPGM, BPHL, BPNT1, CA2, CA4, CACNA1H, CAPN5, CASP6, CBR1, CBR3, CD1D, CD36, CD4, CD44, CDK1, CEL, CENPA, CHPF, CHPF2, CHST1, CHST12, CHST2, CHST4, CIDEA, CITED2, CLDN3, CLDN9, CLN6, COG2, COL5A1, COPB2, CPOX, CPT1A, CPT2, CRAT, CRYZ, CS, CTH, CXCR4, CYB5A, CYP1A1, CYP4A11, CYP4A22, D2HGDH, DCN, DDIT4, DECR1, DEPDC1, DERA, DHCR24, DLAT, DLD, DLST, DSC2, ECD, ECH1, ECHS1, ECI1, ECI2, EFNA3, EGFR, EGLN3, EHHADH, ELF3, ELOVL5, ENO1, ENO2, ENO3, EPHX1, ERO1A, ERP29, ETFDH, EXT1, EXT2, FABP1, FABP2, FAM162A, FASN, FBP1, FBP2, FH, FKBP4, FMO1, FUT8, G0S2, G6PC1, G6PD, GABARAPL1, GAL3ST1, GALE, GALK1, GALK2, GALM, GAPDH, GAPDHS, GCDH, GCK, GCLC, GFPT1, GFUS, GLCE, GLRX, GLUL, GMPPA, GMPPB, GNE, GNPDA1, GOT1, GOT2, GPC1, GPC3, GPC4, GPD1, GPD2, GPI, GRHPR, GSTZ1, GUSB, GYS1, GYS2, H2AZ1, H6PD, HADH, HADHB, HAO2, HAX1, HCCS, HDLBP, HIBCH, HIF1A, HIF1AN, HK1, HK2, HK3, HMGCL, HMGCS1, HMGCS2, HMMR, HOMER1, HPGD, HS2ST1, HS6ST2, HSD17B10, HSD17B11, HSD17B4, HSD17B7, HSDL2, HSP90AA1, HSPA5, HSPH1, IDH1, IDH2, IDH3A, IDH3B, IDH3G, IDI1, IDUA, IER3, IGFBP3, IL13RA1, IL4I1, INMT, IRS2, ISG20, KDELR3, KIF20A, KIF2A, KMT5A, LDHA, LDHB, LDHC, LDHD, LGALS1, LHPP, LHX9, LTC4S, MAOA, MARCHF1, MARCHF2, MCEE, MDH1, MDH2, ME1, ME2, MED24, MERTK, MET, METAP1, MGLL, MIF, MIOX, MIX23, MLYCD, MPI, MTARC1, MTARC2, MXI1, NANP, NASP, NBN, NCAPH2, NDST3, NDUFV3, NOL3, NSDHL, NT5E, NTHL1, ODC1, OGDH, OSTC, P4HA1, P4HA2, PAM, PAXIP1, PC, PCBD1, PCK1, PCK2, PDHA1, PDHB, PDK1, PDK2, PDK3, PDK4, PDP2, PDPR, PFKFB1, PFKFB3, PFKFB4, PFKL, PFKM, PFKP, PGAM1, PGAM2, PGAM4, PGD, PGK1, PGLS, PGM1, PGM2, PGM3, PHKA2, PKLR, PKM, PKP2, PLOD1, PLOD2, PMM2, POLR3K, PPARA, PPIA, PPP2CA, PPP2CB, PPP2R1A, PPP2R1B, PPP2R5D, PRDX6, PRPS1, PRPS2, PSMC4, PSME1, PTPRG, PTS, PYGB, PYGL, QSOX1, RAP1GDS1, RARS1, RBCK1, RBKS, RDH11, RDH16, REEP6, RETSAT, RPE, RPIA, RRAGD, S100A10, SAP30, SDC1, SDC2, SDC3, SDHA, SDHC, SDHD, SERINC1, SLC16A3, SLC22A5, SLC25A10, SLC25A13, SLC2A1, SLC2A2, SLC2A3, SLC2A4, SLC35A3, SLC37A4, SMS, SOD1, SOX9, SPAG4, SRD5A3, STAT3, STC1, STC2, STMN1, SUCLA2, SUCLG1, SUCLG2, TALDO1, TDO2, TFF3, TGFA, TGFBI, TKT, TKTL1, TP53INP2, TPBG, TPI1, TPST1, TXN, UBE2L6, UGDH, UGP2, UROD, UROS, VCAN, VEGFA, VLDLR, VNN1, XYLT2, YAP1, YWHAH, ZNF292
Column: Table_1.xlsx-Sheet1-Supplementary_Table_1_Results_of_correlation_analysis_between_expression_of_metabolism-associated_genes_and_tumor_FDG_uptake_in_HCC
Caption: (p < 0.05) with tumor FDG uptake. The list of genes is described in **Supplementary Table 1**  Results of correlation analysis between expression of metabolism-associated genes and tumor FDG uptake in HCC  Click here for additional data file

Genes (9): ALDOA, EGLN3, ENO2, GAPDH, HIF1A, HK2, LDHB, PFKFB3, PFKFB4
Column: DataSheet_1.docx-0-Gene
Caption: metabolism-associated genes and lipid metabolism-associated genes related to tumor FDG uptake are described in **Supplementary Tables 2, 3**  Click here for additional data file

Genes (21): ACAA2, ACADL, ACADM, ACOX1, ACSL1, ACSL5, ACSM3, ANGPTL4, CD36, CPT2, CYP4A11, CYP4A22, DECR1, ECHS1, ECI1, EHHADH, FABP1, HMGCS2, PCK1, PCK2, PPARA
Column: DataSheet_1.docx-1-Gene
Caption: metabolism-associated genes and lipid metabolism-associated genes related to tumor FDG uptake are described in **Supplementary Tables 2, 3**  Click here for additional data file

Genes (13): ALDOA, ECI1, EGLN3, EHHADH, ENO2, GAPDH, HIF1A, HK2, HMGCS2, HR, LDHB, PFKFB3, PFKFB4
Column: fonc-12-845900.nxml--Genes
Caption: analysis for OS, PFKFB4, EGLN3, GAPDH, HMGCS2, and ECI1 were independent prognostic genes ( **Table 3**)  Cox regression analysis of overall survival for metabolism-associated genesUnivariateHRPFKFB4EGLN3ALDOAGAPDHHK2ENO2PFKFB3HIF1AHMGCS2EHHADHECI1LDHB

Paper: PMC8841806
